Gene lists read by software from the paper's tables and supplementary files (Rummagene). Names were converted to human gene symbols, whatever the organism studied; row order is not kept.

Genes (61): IFIH1, IL1RN, CCL5, LCP1, ICOSLG, IL6, CD74, P2RX7, LYN, ANKRD1, IFI44L, IRAK2, PSMB10, TNFSF10, GBP4, GBP1, IL18BP, P2RY14, CD1C, IFNG, GBP2, CCL13, IRF7, APOBEC3G, CCL19, CCL24, CD276, IDO1, SBNO2, CXCL1, CLEC6A, PRDX1, TAP2, IL19, GPR68, CFB, IFI35, SLAMF7, CYP27B1, CXCL10, CLEC4D, HLA-DPB1, KCNN4, HLA-DRB3, CD1B, TNFSF13B, CCL23, PTAFR, NFKB2, RSAD2, IL15, CCR6, PTMS, RIGI, MALT1, ICAM1, NBN, CXCL8, CLEC4A, LGALS3BP, LILRA3
Column: pone.0076643.s007.xlsx-gene_list_immune_response_overl-Unnamed_1
Caption: 1.78, p-value 6.79 x 10-6 and “defense response” (fold enrichment 1.67, p-value 0.04) (see **Table S4a and b**)  (A) Genes in GO category "immune response" noted to be down-regulated in both dexamethasone and vitamin D treatment at 24 hours, (B) Genes in GO category "defense response" noted to be down-regulated in both dexamethasone and vitamin D treatment at 24 hours. (XLSX)  Click here for additional data file

Paper: PMC3792986
